Paper: PMC8236887
Gene lists read by software from the paper's tables and supplementary files (Rummagene). Names were converted to human gene symbols, whatever the organism studied; row order is not kept.

Column: fnagi-13-602781.nxml--Gene_name
Caption: were features with nonzero coefficients in the LASSO logistic regression model (Figures 6A,B and **Table 2**)  The list of 35 potential biomarkers of AD using LASSO logistic regressionCSRP1IFITM3MT1GMT1EZNF652POGZWWTR1GPRC5BZFP36L2SORBS1ENAHFRMPD2SSTBDNFSVOPLRTM2GAD1CAMK4PCDH8UBE2NENSASCOCSERINC3MAGED1C14orf79BASP1ATP6AP1RTN3AP2M1TYRP1CDK7ATOH7MRPL42WNT10BHPCA
Genes (35): TYRP1 GPRC5B PCDH8 BASP1 POGZ SERINC3 GAD1 SVOP ATOH7 MRPL42 BDNF ATP6AP1 WNT10B SCOC ZFP36L2 HPCA MAGED1 CAMK4 FRMPD2 IFITM3 ENAH ZNF652 MT1G WWTR1 SST MT1E UBE2N SORBS1 AP2M1 CDK7 CSRP1 CLBA1 RTN3 ENSA LRTM2

Column: Table_3.XLSX-Hub_gene-Supplementary_table_3_the_top_20_hub_genes_rank_in_cytoHubba
Caption: classification methods in cytoHubba, we selected the top 20 hub genes, as shown in **Supplementary Table 3**  Click here for additional data file
Genes (40): TJP2 WWTR1 MRPL15 SMAD4 PCBP2 PDGFRB TJP1 FOXJ1 CASC3 ATP5MC1 GFAP NDUFAB1 GAD2 YAP1 MSN TNS1 CYC1 SYN2 DVL2 VDAC1 LMNA ITPKB WWOX BDNF PSMD14 STAT5A SLC32A1 GRIN2A DLD CD44 GABRG2 SYT4 SNAP25 STMN2 IQGAP1 ATP5F1B UQCRFS1 SYT1 TCF7L2 SYP

Column: Table_3.XLSX-Hub_gene-Unnamed_1
Caption: classification methods in cytoHubba, we selected the top 20 hub genes, as shown in **Supplementary Table 3**  Click here for additional data file
Genes (40): SYT1 DLD WWOX PDGFRB SMAD4 YAP1 GABRG2 BDNF THOC2 STAT5A IQGAP1 GAD1 PSMD14 HPCA GRIN2A WWTR1 SNCA MSN B2M SYN2 IMMT GFAP TNFRSF1A TCF7L2 CD44 ID3 GAD2 SPAG9 TNS1 VDAC1 SYP SNAP25 YWHAZ CDK5 LMNA STX1A TJP1 ATP5F1B ITPKB SLC32A1

Column: Table_3.XLSX-Hub_gene-Unnamed_2
Caption: classification methods in cytoHubba, we selected the top 20 hub genes, as shown in **Supplementary Table 3**  Click here for additional data file
Genes (40): DLD GABRG2 PPP2CA FOXJ1 GNA13 STMN2 HPCA TCF12 TNS1 SPAG9 THOC2 STAT5A SLC32A1 DVL2 SNAP25 BDNF IQGAP1 COPS5 SNCA GAD2 MRPL15 SYP SMAD4 CD44 VDAC1 CASC3 ITPKB ID3 ST8SIA3 MRPS7 ATP5F1B WWTR1 SYT1 TJP1 TCF7L2 GRIN2A TRIP10 PSMD14 LMNA YAP1

Column: Table_3.XLSX-Hub_gene-Unnamed_3
Caption: classification methods in cytoHubba, we selected the top 20 hub genes, as shown in **Supplementary Table 3**  Click here for additional data file
Genes (40): WWTR1 GAD2 CASC3 WWOX ATP5F1B TJP1 PDGFRB GRIN2A SYT1 UQCRFS1 MT1F ID3 CD44 MT1G SYN2 VDAC1 NDUFAB1 DLD TJP2 GABRG2 YAP1 BDNF SMAD4 CYC1 MRPL15 SNAP25 MT1H ANGPT1 GAD1 PCBP2 SYT4 PGF MT1E GFAP MSN ITPKB PSMD14 SLC32A1 ATP5MC1 SYP

Column: Table_3.XLSX-Hub_gene-Unnamed_4
Caption: classification methods in cytoHubba, we selected the top 20 hub genes, as shown in **Supplementary Table 3**  Click here for additional data file
Genes (40): HPCA SNAP25 TNFRSF1A TJP2 NDUFAB1 GAD2 IQGAP1 GABRG2 SLC32A1 ANGPT1 SYP TCF7L2 GAD1 VDAC1 YWHAZ WWOX THOC2 ATP5F1B SYN2 MSN GRIN2A IMMT STMN2 PDGFRB YAP1 ITPKB CD44 WWTR1 STAT5A PSMD14 SMAD4 DLD TNS1 TJP1 SNCA LMNA BDNF ID3 GFAP SYT1

Column: Table_3.XLSX-down-hubgenes-Supplementary_table_3_the_down-regulated_central_genes
Caption: classification methods in cytoHubba, we selected the top 20 hub genes, as shown in **Supplementary Table 3**  Click here for additional data file
Genes (12): SLC32A1 DLD SNAP25 GRIN2A SYT1 GABRG2 PSMD14 GAD2 SYP ATP5F1B BDNF VDAC1

Column: Table_1.XLSX-Up-co-DEGs-Supplementary_table_1_the_up-regulated_consensus_DEGs
Caption: DEGs in GSE5281, and 12,207 DEGs in GSE122063 compared with AD patients and NDHCS (**Supplementary Table 1**)  Click here for additional data file
Genes (177): ZFP36L1 TNS1 ABLIM1 RBM6 WWTR1 MXI1 IFITM3 IQGAP1 KTN1 SBF2 HBP1 USP54 LAPTM4A TNRC6A SNAP23 MAN2A1 MSRB3 KIF5B SPEN OGFRL1 CD109 PBXIP1 PARP4 NFATC3 SMAD4 WWOX FRYL SASH1 TJP1 HPS5 STAT5A RASL12 RPS28 KIAA1958 SRRM2 TMEM43 TOB1 GRAMD2B RASSF8 CD44 ARMC3 C1orf87 FOXJ1 ECHDC2 MAP3K20 RFX4 GNA13 NAV2 SORBS1 DVL2 ENAH ANKRD40 MTMR10 PKN2 PTTG1IP ZCCHC8 LAMP2 RPS27 SAFB2 SMARCC1 LRRC8A AEBP1 SPAG9 MT1E PHF21A ASPH EMP1 TRIM56 GFAP TJP2 ANGPT1 PSD2 YAP1 TCF12 PLCD1 AHNAK RBL2 IL13RA1 PALLD ZBTB34 REV3L TTC17 SRGAP1 PCBP2 MT1G GAB1 EMP3 ITGB8 ZFP36L2 CASC3 TNFRSF1A CAPN2 NAP1L1 MT1F CAVIN1 PPP1R13L MSN PMP22 CLK1 EPS8 DDR1 ARHGEF10 PRKX LPIN1 RFX2 BAZ2B ERBIN KLHL24 GPRC5B SWAP70 FMO2 GNG12 MACF1 ZDHHC2 TNS2 GNA12 TRIM22 B2M SEC14L4 AFF1 KLF2 TNRC6B PDGFRB EPCIP ATP10D CLDN15 CD99 POGZ ZBTB20 TUG1 THOC2 MTUS1 NFIA CTDSP2 MT1H RIN2 EFHD1 TRIP10 PARP14 NBPF10 PLXNB1 ITPKB CDC14A RAB31 ZNF638 TCF7L2 CRB2 PGF POGLUT3 TPD52L1 SYTL4 PLSCR4 IL16 ID3 PHF2 MID1IP1 TMED10 P2RX7 FMNL2 VPS13C COLEC12 CHST6 ZIC2 ZNF652 INHBB MAML2 TGFB2 C1QTNF5 NEBL IL6ST EEF2K SCAMP2 CSRP1 DDB2 LMNA OSBPL11 ELOVL5

Column: Table_1.XLSX-Down-co-DEGs-Supplementary_table_1_the_down-regulated_consensus_DEGs
Caption: DEGs in GSE5281, and 12,207 DEGs in GSE122063 compared with AD patients and NDHCS (**Supplementary Table 1**)  Click here for additional data file
Genes (426): CACNG3 RUNDC1 FH CAMK1 BRF2 MRPL42 HS6ST3 BRMS1L MYG1 TIMM23 GABARAPL1 COMMD9 SLC4A1AP DGUOK ATP6V1C1 NEDD4L BBS7 NDUFV2 IDH3G NXPH1 ZNRD2 FGF13 GAD2 ST8SIA3 RGS4 PTPRN2 DDX1 MLLT11 PIN1 PLCL2 DNAJA4 GRM8 CAP2 EBNA1BP2 YRDC PRSS2 CHGB SLC27A4 TOMM70 NRIP3 MRPL15 BYSL ENSA SNCA EEIG2 HARS1 RGS7 ATXN10 ROBO2 DUSP4 STAU2 DCTN3 TRIM36 WDR7 NUDT2 MEA1 CALN1 TMEM35A ATP6V1B2 DLAT MOAP1 DYNC1LI1 SLC44A5 HS3ST2 KLK7 NELL2 CDK5 NETO2 MRPL9 SRD5A1 SLC30A3 CHAF1B XKR4 CYFIP2 SST MED8 CA10 EXOSC5 DGKE AP2M1 VLDLR PAK1 DNAJA2 SCOC ARL8B SNX10 HAPLN1 UQCRFS1 DOK4 MRPS9 GABRG2 PNOC NKRF GDAP1L1 INA UBE2T HPCA HECTD2 ATP5MC1 ADAMTS8 WNT10B ATP1A3 SLC6A17 AK5 FUNDC1 ZFAND2A VIPR1 NEUROD6 RAB14 MAD2L1BP GALNT17 NDN NDUFAB1 YWHAZ PCMT1 TLN2 COPS8 SVOP DDX10 RPA3 TBCC CDH8 RPP40 KCNF1 PDXP IMP3 CHIC1 CLBA1 UBL5 C10orf88 PPP2CA COPS5 ACVR2A ELOVL6 C1QTNF4 MAL2 TOMM20 ATP6V0C ARHGAP20 SLC60A1 MAST3 KIF17 KCNAB1 PTPN3 OXCT1 STMN2 SEZ6L2 PCDH8 OTUD5 ATP6AP1 RNF14 ATP6V1G2 TYRP1 CRMP1 NRN1 CROT CACNA2D1 STK32C DNAJC19 NCALD MRPL16 SORCS3 PIM2 MKKS CHID1 KIFBP SMUG1 EXOC8 CDC27 SYT4 DACH2 ACTR3B ATOH7 PPP2R2C AKAP5 NDUFA9 PHF14 SLC35B1 TAFA1 GAD1 SLC32A1 CPT1C ZMAT2 SULT4A1 CADPS FRMPD2 GSTO1 GPR158 DLGAP1 YAF2 STOML2 USP14 PKIB AP1S1 TOR1A SLC4A3 ADCYAP1 NDFIP2 NELL1 ATP6V1E1 TPI1 TRAPPC5 NPY5R PDHB ATP5MJ ANXA6 MAP2K1 ENC1 MARCHF4 HPRT1 NAGPA ZDHHC23 GFPT1 TM2D2 BSCL2 PWWP3B EXOC6 NDRG3 MANBAL PLD3 ELMOD1 MAPK9 GOT2 CRYM GOT1 HDAC9 DOC2A RAB27B KCNQ3 NPTX2 PAM FBXO3 SEH1L LARGE1 TXNDC9 TRIM32 TMEM121B KCNJ3 ACTR10 MRPS7 ANKRD39 MRPL45 SCG2 KIAA0513 SNAP91 NME1 COPS4 OLFM3 PSMD8 ATP6V1A MTX2 CAMK4 VPS35 RTN3 SLC25A4 NUDT21 SERPINF1 RNF175 STX1A SNAPC5 G3BP2 ADD2 INSIG2 TNFRSF21 EIF4E3 STYK1 UBE2N SSTR1 TOLLIP BASP1 CEP15 RRAGB PPEF1 TFPT SCYL1 SYAP1 GALNT9 PEF1 DLD TIMM8B CCKBR SYP VDAC1 SLC25A27 TAFA2 SLC25A14 ENPP5 ALAS1 EPHA5 NDUFAF1 MANEAL ATRN ATP6V0A1 SRPRB TUSC2 GRIN2A LANCL2 DNAJC6 SYT13 NKIRAS1 CHRNB2 GBA1 SLC16A14 TSPAN7 NRXN3 GALNT14 SPA17 ATP5F1B SERPINI1 GABRA5 SEC61G AASDHPPT IGSF21 GABRB3 TRUB2 PMM1 PLEKHB2 PFN2 ACTN2 PNMA1 SLC25A11 CCNA1 CYRIA SYT1 ABHD14A TAGLN3 NDUFB5 FAIM2 FABP3 METAP1 JPT1 GULP1 ST6GALNAC5 PSMC3 BMAL2 ARL6 KCNJ6 LRRTM1 ATP6V1D SLC39A10 ELOVL4 PPP1R14C LZTS1 SNAP25 ARHGEF9 LRTM2 COPS3 UCHL1 SEZ6 ELAPOR1 SV2B EPHA4 TRAPPC6B BLOC1S2 IDH3B SLC9A6 BDNF SLC1A6 GHITM RHEBL1 PTPRR HSPB3 C1orf21 SERINC3 KATNAL1 PGK1 KCNAB2 SEC61A2 DNM1L HTR2A INPP4A NETO1 PPME1 RAD51C RASGRF1 CYC1 ST8SIA5 UQCRH DRG1 ARL9 TIMM50 IMMT SGIP1 GABRA4 ACOT7 RNMT DLG3 STXBP1 SCN3B UBE2S PFDN4 DLGAP3 TIMM17A LSM3 COP1 TOM1L1 MRPL40 GFM2 CDK7 ZNF667 LRRC47 CALB1 PPM1E EHD3 ACP1 PLAAT1 XK DUSP6 TMEM17 AGGF1 SYN2 ATP8A2 PSMD14 NEU1 UBE2E3 MAP1LC3A EFNB3 YWHAB MSH2 FGF12 CBLN4 GLRB CHRM1 SUCLA2 RIMS1 MAGED1
